Paper: PMC9122097
Source: Rummagene, which extracts columns of genes from supplementary tables. Genes are given as human symbols even where the study used another organism, and not in the table's order.

Column: DataSheet_1.docx-5-Inflammatory_cytokines
Caption: factor, and chemokine, and their associated outcomes. The specific search strategy is provided in **Supplementary Table 1**  Click here for additional data file
Genes (5): IL10, IL2, IL4, IL5, IL7
